Gene lists read by software from the paper's tables and supplementary files (Rummagene). Names were converted to human gene symbols, whatever the organism studied; row order is not kept.

Genes (11): TNNI3 LMNA MYH7 SCN5A TPM1 TNNT2 MYBPC3 MYH6 TCAP TNNC1 CSRP3
Column: v1.xml-Table_1-AutosomalGenes

Paper: PMC2908892
